Paper: PMC5431663
Gene lists read by software from the paper's tables and supplementary files (Rummagene). Names were converted to human gene symbols, whatever the organism studied; row order is not kept.

Column: 41598_2017_1637_MOESM1_ESM.xls-Supplementary_Table_S1-GENE_symbol
Caption: de novo variants (FBLIM1, VPS33A, SMURF2, HIF3A, SCD5, HDAC9) in family 1 (Supplementary Table **S1**)  Supplementary Table S1
Genes (21): ADSL, BEST1, CANX, CEP290, CYP2C18, FAAP20, FBLIM1, HDAC9, HELZ2, HIF3A, KCNC3, LILRA3, P2RY1, RHOBTB1, RNF19B, SCD5, SLAIN1, SMURF2, SYNE1, TTN, VPS33A

Column: 41598_2017_1637_MOESM2_ESM.xls-Supplementary_Table_S2-GENE_symbol
Caption: variants (FOXO6, SKA3, ZFPM1, HES6, PIGU, CLCN2, TRBV5-4, CACNA1B) in family 2 (Supplementary Table **S2**)  Supplementary Table S2
Genes (24): A2ML1, ABLIM1, ADGRL2, ADSL, AGAP3, ARHGAP36, CACNA1B, CLCN2, DCC, DCHS1, DMRT1, EGFL6, FOXO6, HES6, MAMLD1, PFKFB1, PIGU, PKD1L2, SIGLEC12, SKA3, SLC3A1, ZFHX4, ZFPM1, ZNF182
